Paper: PMC6756037 (part 2 of 6)
Gene lists read by software from the paper's tables and supplementary files (Rummagene). Names were converted to human gene symbols, whatever the organism studied; row order is not kept.

Column: 41375_2019_392_MOESM10_ESM.xlsx-PCD_EPZ-Unnamed_6
Caption: 143 were repressed (ratio ≥ 1.5, FDR ≤ 0.05; Fig. 4a and Supplementary Table **S7**)  Supplementary Table S7
Genes (703): A2M, ABCB1, ABCD2, ABTB2, ACAT2, ACD, ACKR3, ACP2, ACP3, ACTB, ACTG1, ACVR1B, ADCK2, ADCY3, ADCY9, ADGRG5, ADM, AEBP1, AKAP19, AKAP5, ALDH2, ALOX5AP, AMOTL1, ANK3, ANKLE1, ANKRD18B, ANPEP, ANXA1, AOAH, AOC1, APBB1, APCDD1, APOD, APOE, APOL1, APP, AQP3, ARFGEF3, ARHGEF11, ARHGEF17, ARHGEF26, ARHGEF40, ARL4C, ARRDC2, ASAP3, ASB13, ASF1B, ASIC1, ATP10B, ATP2B4, ATP8A2, ATXN1, AURKB, AUTS2, BAIAP3, BANK1, BAZ2B, BCL11A, BCORL1, BEND7, BEX3, BIN1, BMI1, BMPR2, BRCA1, BRIP1, BTG2, C12orf57, C12orf75, C1R, C1orf115, C4B, C9orf40, CA2, CADM1, CADPS, CALCOCO1, CALCRL, CAMSAP2, CAND2, CAPN2, CARD6, CAV2, CBS, CCDC14, CCDC144A, CCDC181, CCDC85C, CCDC88A, CCNA2, CCND3, CCR1, CD1C, CD1D, CD22, CD274, CD276, CD52, CD58, CD69, CD80, CDC42BPA, CDC45, CDK18, CDT1, CEBPD, CECR2, CELSR3, CEMIP2, CENPH, CENPK, CENPM, CEP126, CFAP54, CFI, CHAF1A, CHAF1B, CHD3, CHIT1, CIITA, CIROZ, CIT, CKS1B, CLEC2B, CLIP2, CLMN, CLSPN, CLU, CMPK2, CNN2, CNN3, COL12A1, COL1A2, COL4A5, COL4A6, CORO1A, COTL1, CPM, CPQ, CPT1A, CRYBG3, CST3, CST7, CTSF, CTSW, CTSZ, CXCR4, CXXC4, CYB561, CYP51A1, DAB2, DAPK2, DBN1, DCK, DDAH2, DDIT4, DEK, DEPTOR, DGAT2, DHCR24, DISC1, DMD, DMKN, DNAJB4, DNM2, DOCK3, DSP, DST, DTL, DUSP26, DYNC2H1, DYNC2I2, DYRK3, E2F1, E2F7, EBP, EFEMP1, EFHC1, EHF, EIF5, ENAH, ENC1, ENPP2, EOGT, EPB41L1, EPB41L4A, EPB41L5, EPHB2, EPSTI1, EREG, ERRFI1, ESCO2, ESR2, ESYT1, ETV7, EXO1, EXOC6B, F2RL3, F5, FAAP24, FAM13A, FAM171B, FAR2, FASN, FBXO16, FCGR2B, FCGRT, FCRL4, FCRL5, FCRLB, FER1L6, FEZ1, FGD6, FGR, FHL1, FILIP1L, FLNA, FNDC3B, FOXP2, FRAS1, FRK, FRMD6, FRMPD3, FRZB, FUCA1, FUT7, FZD3, G0S2, GAB2, GADD45A, GADD45G, GALM, GALNT6, GAP43, GBP1, GBP4, GBP5, GCNT1, GDF11, GGT7, GINM1, GINS1, GINS2, GJA3, GLCCI1, GMPR, GOLGA6L4, GOLGA8N, GOLGA8O, GOLGA8Q, GOLGA8R, GOLGA8S, GOLGA8T, GOLM1, GPX4, GREM1, GREM2, GSN, GZMA, GZMB, H1-0, H1-10, H1-2, H2AC6, H2BC21, H2BC5, H4C8, HAUS5, HAUS8, HBD, HECW2, HEPACAM2, HEY2, HGF, HIVEP3, HJURP, HMGCS1, HMX2, HNRNPLL, HOXB2, HOXB3, HOXB4, HPCAL1, HROB, HSPB1, ICOSLG, ID3, IDI1, IFIT5, IGF1R, IGFBP7, IKZF2, IL10, IL12A, IL13RA1, IL15, IL4R, IL6ST, ILDR2, IMPA2, INAVA, INPP5A, IRAK3, IRF5, ITPK1, JAKMIP1, JAM3, JSRP1, KCNA2, KCNAB2, KCNN4, KDM1B, KDM5B, KIF19, KIF5C, KIFC1, KIT, KLF15, KLF2, KRTAP9-3, KRTAP9-9, LAG3, LAIR1, LAMC1, LAPTM4B, LCK, LCP1, LIG1, LIMD2, LMNB1, LMTK3, LONP1, LONRF1, LOXL3, LPAR2, LPAR6, LRIG1, LRP1, LRP6, LRP8, LRRC1, LRRC56, LRRK2, LTBP3, LTK, MACROD2, MAGI3, MAML2, MANSC1, MAP4K4, MAPKAPK2, MAPRE3, MCF2L, MCM10, MCM2, MCM3, MCM4, MCM5, MCM6, MCM7, MCUB, MED12L, MET, METRNL, MFAP3L, MIB1, MIDEAS, MME, MOB1B, MOV10, MOXD1, MSC, MSH2, MSMO1, MTHFD1L, MTHFD2, MTUS2, MUC20, MVB12B, MVK, MX1, MX2, MXD4, MXI1, MYB, MYO15B, MYO1B, MYO5B, MYO6, MYRIP, NAALAD2, NAV1, NBEAL2, NCALD, NCAPD3, NDRG2, NEB, NECTIN3, NEK6, NEO1, NFIC, NFIL3, NHERF2, NKG7, NLGN4X, NOD2, NOTCH1, NOTCH2, NR1D1, NRG2, NRIP1, NRM, NSD2, NTAN1, NYNRIN, ODAPH, OGG1, ORC1, OSBP2, OSBPL10, OSBPL5, P2RX1, P2RY6, PAIP2B, PAK1, PALD1, PALLD, PAM, PAQR4, PCK2, PCLAF, PCNA, PDCL3, PDE3B, PDE8A, PDGFRB, PEBP1, PEG10, PFKFB3, PFN2, PGD, PHACTR2, PHF19, PHLDA1, PIK3CA, PIK3CD, PIK3R3, PIP4P2, PKMYT1, PKP2, PLAG1, PLAGL1, PLCB2, PLD4, PLK2, PLOD2, PLPP7, PLSCR1, PLXNA2, PLXNB1, PM20D1, PNRC1, POC1A, POLD1, POLD3, PON2, POPDC1, PPFIBP1, PPM1M, PPP4R4, PRF1, PRKACB, PRKCA, PRKCB, PRR11, PSMC3IP, PTGS1, PTPN13, PTPN6, PXDN, PXN, QPRT, RAB11FIP5, RAB15, RAB26, RAB3B, RAD51, RAD51AP1, RAD54L, RAPGEF4, RASAL2, RASGRP2, RASSF3, RASSF6, RAVER2, RBFOX2, RBMS1, RBMS2, RCAN2, RCC1, RCN3, RECQL4, REPS2, RFC4, RGL3, RGPD5, RGPD6, RGPD8, RGS13, RGS20, RHNO1, RHOBTB3, RHOQ, RILPL2, RIOX2, RMI2, RNASEH2A, RNF130, RORA, RRM1, RUFY4, RUNX1, RUSC1, S100A10, S100A11, S1PR1, SAMD1, SATB1, SCIN, SECTM1, SELL, SEPTIN8, SERPINA11, SERPINE1, SERPINE2, SETBP1, SETDB2, SH2B2, SH2D3C, SH3BP5, SH3RF3, SHISA2, SHMT1, SHOX2, SHROOM3, SKA1, SLBP, SLC1A1, SLC22A15, SLC22A17, SLC22A31, SLC22A5, SLC2A1, SLC2A4RG, SLC2A5, SLC30A4, SLC39A3, SLC40A1, SLC41A1, SLC43A3, SLC6A5, SLC7A8, SMPDL3B, SNCA, SNX22, SNX33, SOCS3, SORBS2, SORL1, SOX5, SPACA3, SPAG4, SPAG6, SPARC, SPC24, SPECC1, SPINT2, SPOCK2, SQLE, SRI, ST14, ST3GAL6, STARD13, STARD9, STAT1, STXBP6, SULT1A1, SV2A, SYNGR1, SYNM, SYNPO, SYTL2, TANC1, TBC1D16, TBC1D30, TCF12, TCN2, TCOF1, TCP11L2, TENT5A, TET1, TFDP1, TGFB2, TGIF1, THBS1, THRA, THSD1, TICRR, TIMELESS, TIMP1, TJP3, TLR10, TM6SF1, TMCC2, TMEM131L, TMEM132A, TMEM163, TMEM200A, TMEM255A, TMEM38A, TMEM45A, TMEM52B, TMEM71, TMSB10, TNFAIP2, TNFRSF1B, TNFRSF8, TNFSF10, TNS3, TOP6BL, TP53INP1, TP53INP2, TPM2, TPM4, TPST2, TRAF1, TRAF4, TRAIP, TRANK1, TRAT1, TREML2, TRIB3, TRIM17, TRIM2, TRIM47, TRIM69, TRPS1, TSC22D1, TSPAN1, TSPAN12, TSPAN9, TTC7B, TTLL7, TUBA1A, TUBA1C, TUBB, TYMS, UBXN10, UNC13B, UNG, USP46, VANGL1, VANGL2, VAV2, VIM, VNN2, VSIG1, VWA5A, WDR62, WDR76, WFDC2, WHRN, WNT5B, XCR1, YWHAH, ZBTB10, ZBTB32, ZC3H12C, ZDBF2, ZFP64, ZFP69B, ZFYVE28, ZNF10, ZNF215, ZNF257, ZNF274, ZNF367, ZNF43, ZNF467, ZNF486, ZNF516, ZNF675, ZNF710, ZNF711, ZNF714, ZNF737, ZNF827, ZNF84, ZNF85, ZNF860, ZNF90, ZNF93, ZSWIM5

Column: 41375_2019_392_MOESM10_ESM.xlsx-PCD_EPZ-Unnamed_10; 41375_2019_392_MOESM10_ESM.xlsx-PCD_EPZ-Unnamed_11
Caption: 143 were repressed (ratio ≥ 1.5, FDR ≤ 0.05; Fig. 4a and Supplementary Table **S7**)  Supplementary Table S7
Genes (53): ADD2, APP, AQP3, BMI1, C4A, CARD11, CCDC88A, CD52, CHD3, COL18A1, CSF2RB, EHD1, ETV7, FLNA, FRZB, GADD45A, GBP5, GOLGA6L4, GOLM1, GZMB, GZMH, HEG1, ID3, KCNN4, LAIR1, LAMP3, LIMD2, LRP1, LTBP3, MAN2A2, MAPKAPK2, MCC, MYO1E, MYOF, MYRIP, NCALD, P2RY6, PAIP2B, PDE8A, PEG10, PLCB2, PPFIBP1, PTPN6, RASSF8, RAVER2, RGS13, SATB1, SERPING1, SPOCK2, SYNPO, TIMP1, UNC13B, ZNF711

Column: 41375_2019_392_MOESM8_ESM.xlsx-MBC_up_and_H3K27me3_in_prePB_PB-Supplementary_Table_5_Pathway_enrichment_analysis_of_ChIP-annotation_genes_differentially_regulated_in_PCD
Caption: repair or chromosome organization, and in cell cycle (Fig. 2b, c and Supplementary Table **S5**)  Supplementary Table S5
Genes (163): ABCC1, ABL1, ADARB1, ALOX5, AMPD3, AREG, ARHGEF1, B4GALT1, BAMBI, BCL2, BLK, BLOC1S2, BMI1, CASP8, CAST, CBFA2T3, CCL5, CCNT2, CD1D, CD22, CD24, CD37, CD47, CD48, CD72, CDC14A, CDKN2D, CEBPZ, CFLAR, CIB1, CIITA, CLU, COL18A1, CR1, CTNNBIP1, CUX1, CXCR4, DCP2, DDR1, DDX39A, DDX52, DHX9, DICER1, DLG1, DLL1, DOCK10, DYRK2, EIF3M, ELF1, ERICH1, FA2H, FCER2, FGF9, FGR, FLT1, FOXP1, FUS, FYRD1, GAB2, GABBR1, GATA2, GCH1, GDF11, GNRH1, GPR18, GRK5, GSK3B, HHEX, HPS1, ICOSLG, IDS, IGF1R, IKBKB, IL12A, IL6ST, ING1, IRF8, IRS2, ITGA2B, KHNYN, KIF21B, KLF13, KLF4, KLF9, KLHL18, LAMA5, LRRFIP1, LY86, MAP4K1, MAX, MNDA, MTSS1, MXRA7, MYC, NCK2, NFATC1, NFKB1, NFX1, NOTCH2, NR3C1, NR4A1, NR4A3, PELI1, PF4, PHF3, PHTF2, PLAAT4, PLAC8, PLCG1, PPP1R2, PPP2R5E, PTBP2, PTGS1, PTK2, PTPRK, RAF1, RALGAPB, RBBP6, RBM38, RBM5, RECK, RICTOR, RMND5A, RPL11, SAV1, SERTAD2, SFI1, SFPQ, SKI, SLC6A6, SMAD3, SMC3, SNX2, SOX7, SP100, SRRM1, SSB, STK10, STX3, TAOK3, TCEA1, TGIF2, TNFAIP3, TNFRSF10B, TNFSF13, TRA2B, TRIM22, TSPYL5, TTBK2, UBE2D3, VAV3, VSIR, YTHDC1, ZBTB16, ZEB1, ZFR, ZNF101, ZNF318, ZNF43, ZNF510, ZNF8, ZNF862, ZZZ3

Column: 41375_2019_392_MOESM8_ESM.xlsx-MBC_up_and_H3K27me3_in_prePB_PB-Unnamed_1
Caption: repair or chromosome organization, and in cell cycle (Fig. 2b, c and Supplementary Table **S5**)  Supplementary Table S5
Genes (90): ABL1, AHI1, AKAP13, APP, AREG, ARF1, ARHGEF1, B4GALT1, BAMBI, BCL2, BIN1, BMAL1, CAMK1D, CAPN3, CASP8, CCL5, CCNT2, CD24, CDK5R1, CFLAR, CIB1, CLU, CNR1, CTNNBIP1, CUX1, CXCR4, DICER1, DLL1, DMPK, ENC1, FGF9, FKBP1B, FOS, FOXP1, GABPA, GATA2, GDF11, GDPD5, GNRH1, GSK3B, ID3, IFRD1, IKBKB, IL12A, IL6ST, KLF13, KLF4, L1CAM, MBP, METRNL, MYC, NCOA3, NEDD4L, NFKB1, NPHP3, NUMBL, OPA1, PF4, POFUT2, PTK2, RAB11A, RAB21, RAF1, RAP1GAP2, RBM38, RIPK1, RORA, SAV1, SEMA7A, SKI, SMAD3, SMAD7, SOCS5, SOX5, SOX6, SPOCK2, STK24, TCF12, TGIF2, TRIM62, ULK4, UST, VSIR, WDFY2, WNT3, ZBTB16, ZBTB7A, ZEB1, ZEB2, ZFHX3

Column: 41375_2019_392_MOESM8_ESM.xlsx-MBC_up_and_H3K27me3_in_prePB_PB-Unnamed_2
Caption: repair or chromosome organization, and in cell cycle (Fig. 2b, c and Supplementary Table **S5**)  Supplementary Table S5
Genes (163): ABL1, AFF3, AHI1, AKAP13, ANK3, ARK2N, ARRB1, ATG4D, ATP8B1, AUTS2, B3GNT7, B4GALT1, BAIAP3, BCL2, BCL2A1, BCL3, BCLAF1, BIN1, BLK, BNIP3L, BRPF1, BRWD1, C11orf96, CAMK1D, CAPN3, CARNS1, CASP8, CAST, CBFA2T3, CBX4, CCL5, CDK5R1, CDKN2D, CELF2, CEP164, CFLAR, CHKA, CIB1, CLU, CNNM4, CNR1, COL18A1, CREBBP, CSRNP1, CXCR4, DICER1, DLL1, DNMT3A, DSTYK, DUSP1, DYNLL2, EAF1, EMILIN2, EML6, FA2H, FAM167A, FBLIM1, FGD3, FOXP1, FOXP4, FRY, GALNT10, GALNT11, GATA2, GCH1, GDF11, GDPD5, GNG11, GNG7, GNMT, GNRH1, GRK5, GSE1, GSK3B, HBB, HEBP2, HIC2, ID3, IGF1R, IKBKB, IL12A, IL6ST, ING1, IQSEC1, IRF2BPL, IRS2, KCNQ1, KDM4B, KIF16B, KLF4, LBH, LMBR1L, LTB4R, LUZP1, MAP2K7, MAP4K4, MAX, MCOLN2, MEGF6, METRNL, MIB2, MICAL3, MNDA, MSL2, MTCH1, MYC, MYLIP, NBPF1, NCK2, NFKB1, NLRP1, NOD1, NOTCH2, NR4A2, NR4A3, OPA1, PDPK1, PF4, PGAP1, PIM3, PLAC8, PNMA1, PPM1F, PTK2, RAF1, RBM5, RIPK1, RNF144B, RORA, SATB1, SAV1, SERPINB9, SFPQ, SH2B3, SH3TC1, SHISA8, SIAH1, SIVA1, SKI, SMAD3, SMAD7, SOS2, SOX6, SOX7, SP100, TERF1, TLE1, TMEM219, TNFAIP3, TNFRSF10B, TNIP2, TRAF5, TSC22D3, TSPAN33, TSPYL5, TTC39C, VAV2, VAV3, WDFY2, WRAP73, YPEL3, ZBTB16, ZMYND11

Column: 41375_2019_392_MOESM8_ESM.xlsx-MBC_up_and_H3K27me3_in_prePB_PB-Unnamed_3
Caption: repair or chromosome organization, and in cell cycle (Fig. 2b, c and Supplementary Table **S5**)  Supplementary Table S5
Genes (163): ABL1, ABT1, AHI1, APP, ARRB1, ATF6, ATP8B1, ATXN1, AUTS2, BACH1, BACH2, BANK1, BCL3, BCLAF1, BHLHE40, BLOC1S2, BMAL1, BMI1, BRD3, BRWD1, CAPN3, CBFA2T3, CBX4, CBX6, CBX7, CCL5, CCNT1, CCNT2, CDK5R1, CEBPZ, CHD6, CIITA, CPEB2, CR1, CREBBP, CRY1, CRYM, CSRNP1, CTNNBIP1, CUX1, DGKQ, DHX36, DICER1, DLG1, DLL1, DNMT3A, EBF1, ELF1, ELK4, ENC1, EZH1, FGF9, FOS, FOSB, FOXK1, FOXP1, FOXP4, FXR1, GABPA, GATA2, GSK3B, GTF2F1, HHEX, HIC2, ID3, IKBKB, IRF2BPL, IRF8, JAZF1, KDM6B, KLF13, KLF2, KLF4, KLF9, LRRFIP1, MAFK, MAX, MED30, MLLT10, MYC, NCK2, NCOA3, NEDD4L, NFAT5, NFATC1, NFIC, NFKB1, NFX1, NLRC5, NR3C1, NR4A1, NR4A2, NR4A3, NRIP1, PATZ1, PBX3, PCGF5, PELI1, PF4, PLAC8, PPM1F, PTBP2, PTPRK, RAF1, RERE, RIPK1, RORA, SAMD4A, SATB1, SCMH1, SFMBT1, SFPQ, SFSWAP, SIGIRR, SIVA1, SKI, SMAD3, SMAD7, SNIP1, SNX6, SOX6, SOX7, SP100, SPIB, SREBF1, SSU72, TCEA1, TCF12, TCF25, TFEB, TGIF1, TGIF2, TLE1, TNFAIP3, TNIP1, TNIP2, TRIM62, TSC22D3, UBE2D3, USP7, VSIR, ZBTB16, ZBTB20, ZBTB4, ZBTB7A, ZC3H12D, ZEB1, ZEB2, ZFHX3, ZHX1, ZMYM2, ZMYND11, ZNF136, ZNF18, ZNF254, ZNF256, ZNF263, ZNF274, ZNF350, ZNF567, ZNF639, ZNF8, ZSCAN18

Column: 41375_2019_392_MOESM8_ESM.xlsx-MBC_dn_and_EZH2o_in_prePB_PB-Unnamed_1
Caption: repair or chromosome organization, and in cell cycle (Fig. 2b, c and Supplementary Table **S5**)  Supplementary Table S5
Genes (64): APOBEC3G, ATXN3, AURKA, BATF, BRCA1, BRMS1L, BUB1B, CCND2, CDC7, CENPF, CEP57L1, CHAF1A, CHMP5, CITED2, COPS7B, CSNK2A1, DTL, EXO1, EXOSC3, H2AC7, H2BC5, HMGB3, JMJD1C, KDM5A, KIF2A, KLHDC3, LIG3, MND1, MRE11, MYB, NCAPG2, NSD1, NUF2, NUP133, PARP1, PDCD6IP, PHB1, PLK1, POLA2, POLH, POLR1G, POLR3G, PRKDC, PRMT1, RAD51AP1, RAD51C, RAD54B, RAD54L, RBBP4, RRM1, SEH1L, SETX, SIRT5, SMARCAL1, SMC2, SMUG1, TADA2A, THOC7, TMPO, TP73, TRDMT1, UBE2D2, XRCC4, ZNHIT1

Column: 41375_2019_392_MOESM8_ESM.xlsx-MBC_dn_and_EZH2o_in_prePB_PB-Unnamed_2
Caption: repair or chromosome organization, and in cell cycle (Fig. 2b, c and Supplementary Table **S5**)  Supplementary Table S5
Genes (123): ABHD3, AGPS, AK2, AQP3, ATP5PF, ATXN3, AURKA, BLNK, BRCA1, BRMS1L, BUB1B, CCND2, CCPG1, CDC7, CENPF, CEP57L1, CHAF1A, CHMP5, CKS2, CLTC, CSE1L, CSNK2A1, DDX19A, DET1, DHFR, DIAPH3, DNAJB6, DNAJC24, DTL, DUSP7, E2F2, ELK3, EXO1, EXOSC7, FBXO43, GOT1, GSTCD, H2AC7, H2BC5, HMGB3, IRF2, ITGA4, JMJD1C, JPT1, JRK, KIF2A, KLHDC3, LIG3, LIN52, LSM6, MAPK13, ME2, MIF, MINPP1, MITD1, MND1, MPHOSPH9, MRE11, MRPL13, MRPS31, MTIF2, MTX2, MYB, NCAPG2, NCBP2, NUF2, NUP133, PARP1, PDCD2, PDCD6IP, PITPNA, PLK1, POLA2, POLR1G, POLR3G, PPP2R1B, PRDX2, PRDX4, PRKDC, PRMT1, PRPSAP2, PSMB3, RAB23, RAD51AP1, RAD51C, RAD54B, RAD54L, RBBP4, REEP3, RPN2, RRM1, SAC3D1, SAE1, SCYL3, SEC31A, SEH1L, SLC1A4, SLC7A1, SMC2, SUCLA2, TEDC2, TM9SF4, TMEM250, TMPO, TP73, TRIM14, TRIM27, TRIP4, TSFM, TST, TTI1, TTK, TUBGCP4, TXLNA, TXNDC9, UBE2C, UBE2D2, UBE2K, UBFD1, WDHD1, XRCC4, YWHAG, ZMPSTE24

Column: 41375_2019_392_MOESM8_ESM.xlsx-PC_up_and_H3K27me3_in_prePB_PB-Supplementary_Table_5_Pathway_enrichment_analysis_of_ChIP-annotation_genes_differentially_regulated_in_PCD
Caption: repair or chromosome organization, and in cell cycle (Fig. 2b, c and Supplementary Table **S5**)  Supplementary Table S5
Genes (54): ABHD4, ACTA2, AVPI1, BMP6, BSPRY, C2CD2, CAV1, CFLAR, CLCN3, CLIP4, CREBL2, DDX60L, DHX58, DUSP5, FCHSD2, FGL2, FKBP11, GAS6, GFPT1, GNPDA1, GOLPH3L, ICAM2, IFIT1, IFIT3, INSIG2, ITGA6, NEU1, NFIL3, NIPAL3, NUCB2, OAS1, OAS3, PAM, PCMTD1, PDIA5, PDXK, PRKCI, RPN1, SERPINI1, SGK1, SLAMF7, SLC39A8, SLC7A11, SP100, STAT1, TBCEL, TIMP2, TM9SF2, TRIB1, UAP1, UBE2J1, VEZT, YIF1A, YIPF4

Column: 41375_2019_392_MOESM8_ESM.xlsx-PC_up_and_H3K27me3_in_prePB_PB-Unnamed_1
Caption: repair or chromosome organization, and in cell cycle (Fig. 2b, c and Supplementary Table **S5**)  Supplementary Table S5
Genes (78): ADAM10, ADAR, APOBEC3F, APOL1, BCL2, C1R, C4A, CAV1, CD6, CFLAR, CMPK2, CTSB, DDX60, DDX60L, DHX58, EIF4E3, FKBP11, FOXO3, GAS6, GATA3, GMPR, IFI27, IFI44, IFIT1, IFIT3, IFIT5, IL6ST, LAMP3, LGALS3BP, LIPA, LY96, MX1, MX2, NEU1, NFIL3, NLRC5, NOD2, NUP42, OAS1, OAS2, OAS3, OASL, PAM, PDXK, PELI3, PLAAT4, PLSCR1, PNPT1, PRDX1, PRKCD, PRKCI, PSMA4, PSMB2, PSME3, RABGAP1L, RNASEL, RORA, SAMHD1, SEC61A1, SHFL, SLAMF7, SOCS3, SP100, SSC5D, STAT1, STAT3, TIMP2, TLR7, TM9SF2, TOLLIP, TRIM22, TRIM32, TRIM5, UAP1, UBE2J1, USP18, YIF1A, ZBTB20

Column: 41375_2019_392_MOESM8_ESM.xlsx-PC_up_and_H3K27me3_in_prePB_PB-Unnamed_2
Caption: repair or chromosome organization, and in cell cycle (Fig. 2b, c and Supplementary Table **S5**)  Supplementary Table S5
Genes (164): AAK1, ABHD4, ACO1, ADA, ADAM10, ANXA5, ARSA, ARSB, ASTN2, ATL1, ATP7A, ATP8B2, B3GNT9, BCAN, BCAS3, BCL2, BET1, BLZF1, BMP6, C4A, CACNG4, CADM1, CALU, CAPN2, CAV1, CDK5, CHST11, CHST15, CLCN3, CLN3, CLOCK, COG3, COL24A1, CREBL2, CSGALNACT1, CTSB, CYP2E1, CYTH4, CYTIP, DHDDS, DIPK1A, DNAJC6, DNASE2, DST, EBAG9, EDEM2, EHD4, ERAP1, ERGIC2, ESR1, FCRL5, FERRY3, FGF7, FKBP11, FYCO1, GALNT2, GAS6, GATA3, GNPNAT1, GOLPH3L, HSPA13, ICMT, IFI27, IGF1, IGF2R, INSIG2, ITM2B, ITM2C, KCNA2, KCNN3, LAMP3, LIPA, LMAN1, LMF1, LY96, MAN1A2, MANEAL, MFF, MIA3, MX1, MX2, MYO1D, NAGLU, NEU1, NMT2, NOD2, NUCB2, NUP42, OAS1, OAS2, P2RX1, P2RX4, PAM, PDIA5, PGAP1, PLSCR1, PMEPA1, POGLUT3, PRCP, PRDX1, PRKCD, PRKCI, PRRC1, PRSS16, PSAP, PTCH1, PTP4A3, RABGAP1L, RCN1, RDH10, RDX, RHBDD3, RHOU, RNASEL, RPN1, RRAGD, RRBP1, RTN3, SDC1, SEC61A1, SGK1, SGK3, SIL1, SIRT4, SIX5, SLA, SLC11A2, SLC35C1, SLC7A11, SNX18, SNX27, SP100, SRPRB, SSC5D, SSR3, SSR4, ST3GAL5, ST6GALNAC4, STAMBP, STX17, SYTL3, TBC1D20, TBC1D2B, TLR7, TM9SF2, TMED9, TMEM106B, TMEM117, TMEM33, TMEM50B, TMEM9, TRAPPC9, TRIP11, TRPV6, UBE2J1, UBE2L3, UGGT2, VAC14, VPS26B, WFS1, WNT5B, YIF1A, YIPF4, ZDHHC9

Column: 41375_2019_392_MOESM8_ESM.xlsx-PC_dn_and_EZH2o_in_prePB_PB-Supplementary_Table_5_Pathway_enrichment_analysis_of_ChIP-annotation_genes_differentially_regulated_in_PCD
Caption: repair or chromosome organization, and in cell cycle (Fig. 2b, c and Supplementary Table **S5**)  Supplementary Table S5
Genes (41): ACD, ADK, ALKBH2, ANXA11, BRD7, C1QBP, CALM1, CENPF, CSK, DCK, EXO1, FDFT1, GLMN, GMPS, HACE1, HMGB3, HMGXB4, INTS1, LCK, LIG1, LSM6, LTA4H, MCM5, MND1, MYB, PRPF31, PTDSS1, RAD54B, RAD54L, RRM1, RTTN, SNRPD1, SSRP1, STAT5B, STX10, TP53, TUBA1B, UBA2, UBE2C, WDHD1, XTBD1
